Paper: PMC8793737
Source: Rummagene, which extracts columns of genes from supplementary tables. Genes are given as human symbols even where the study used another organism, and not in the table's order.

Column: fphar-12-814953.nxml--Gene_ID; fphar-12-814953.nxml--Gene_Name
Caption: (Supplementary Figure S9A), and the top upregulated and downregulated protein-coding genes are shown in **Table 2**  Top upregulated and downregulated protein-coding genes in the Responder group compared to the Non-responder group at baselineCCL13COL6A5CD1BTREML2SUCNR1HK3IGHECCL18ADGRE3PADI4ADGRE1VSTM1CCL23IGHV1-69-2LGALS12ADGRG3HRH4OLIG1OLIG2CLEC4GCCR3CEBPECLCCCL7FFAR2FFAR3PCSK1ITGAXIGHV4-39CCL24P2RY12CCL26LACRTPPDPFLDESZG16BCALML5TRHAZGP1C6MUC5BNXPH2CDH12WDR72SLC44A5LRRTM1SCGB3A1
Genes (44): ADGRE1, ADGRE3, ADGRG3, AZGP1, C6, CALML5, CCL13, CCL18, CCL23, CCL24, CCL26, CCL7, CCR3, CD1B, CDH12, CEBPE, CLC, CLEC4G, COL6A5, DES, FFAR2, FFAR3, HK3, HRH4, ITGAX, LACRT, LGALS12, LRRTM1, MUC5B, NXPH2, OLIG1, OLIG2, P2RY12, PADI4, PCSK1, PPDPFL, SCGB3A1, SLC44A5, SUCNR1, TREML2, TRH, VSTM1, WDR72, ZG16B

Column: DataSheet1.DOCX-4-Gene_Name
Caption: Click here for additional data file
Genes (77): CCL1, CCL11, CCL13, CCL14, CCL15, CCL16, CCL17, CCL18, CCL19, CCL2, CCL20, CCL21, CCL22, CCL23, CCL24, CCL25, CCL26, CCL28, CCL3, CCL4, CCL5, CCL7, CCL8, CCR1, CCR10, CCR2, CCR3, CCR4, CCR5, CCR6, CCR7, CCR8, CCR9, CXCL1, CXCL10, CXCL11, CXCL12, CXCL13, CXCL14, CXCL16, CXCL17, CXCL2, CXCL3, CXCL5, CXCL6, CXCL8, CXCL9, CXCR1, CXCR2, CXCR3, CXCR4, CXCR5, CXCR6, IFNG, IFNGR1, IFNGR2, IL13, IL13RA1, IL13RA2, IL17A, IL17RA, IL17RB, IL1B, IL1R1, IL1R2, IL4, IL4R, IL5, IL5RA, IL6, IL6R, TNF, TNFRSF1A, TNFRSF1B, XCL1, XCL2, XCR1

Column: DataSheet1.DOCX-5-Gene_Name
Caption: Click here for additional data file
Genes (73): ADAM10, ADAM19, ADAM33, ADAM8, ADAM9, ALB, COL12A1, COL17A1, COL1A1, COL1A2, COL2A1, COL3A1, COL4A1, COL4A2, COL4A3, COL4A4, COL5A1, COL5A2, COL5A3, COL6A1, COL6A2, COL6A5, COL6A6, COL8A1, F13A1, FN1, ITGA1, ITGA11, ITGA2, ITGA4, ITGA5, ITGA8, ITGAM, ITGAV, ITGAX, ITGB1, ITGB2, ITGB3, ITGB6, ITGB7, LAMA3, LAMB1, LAMB2, LAMC1, MMP1, MMP11, MMP12, MMP14, MMP16, MMP19, MMP2, MMP25, MMP27, MMP28, MMP3, MMP7, MMP8, MMP9, PLAT, PLAU, PLAUR, PLG, POSTN, SERPINB2, SERPINE1, SPP1, TGFB1, TGFB2, TGFBR1, TIMP1, TIMP2, TIMP3, TIMP4

Column: DataSheet1.DOCX-6-Gene_Name
Caption: Click here for additional data file
Genes (82): AKAP14, BBIP1, BBS1, BBS2, BBS4, BBS5, BBS7, BBS9, CCDC39, CCDC40, CCNO, CCP110, CEP97, CFAP221, DNAAF1, DNAAF11, DNAAF2, DNAAF3, DNAAF4, DNAAF5, DNAH11, DNAH12, DNAH3, DNAH5, DNAH6, DNAH9, DNAI1, DNAI2, DNAI3, DNAI4, DNAL1, DNALI1, DRC1, DYNC2H1, DYNC2LI1, EZR, FOXJ1, HYDIN, IFT122, IFT140, IFT172, IFT20, IFT22, IFT38, IFT46, IFT52, IFT54, IFT56, IFT57, IFT80, IFT81, IFT88, KIF3A, KIF3B, MCIDAS, MYB, NPHP1, ODAD1, ODAD2, ODF2, OFD1, RFX3, RPGR, RSPH1, RSPH3, RSPH4A, RSPH9, SCNN1A, SPAG1, SPAG16, SPAG17, SPAG6, TAS2R4, TEKT1, TMEM67, TTC21B, TTC8, TUBA1A, TUBB4B, WDR19, WDR35, ZMYND10

Column: DataSheet1.DOCX-10-Gene_Name
Caption: Click here for additional data file
Genes (22): AZGP1, BPIFA1, BPIFB1, FOXA3, KRT15, KRT5, LTF, LYZ, MMP10, MUC5AC, MUC5B, PIGR, PIP, S100A2, SCGB1A1, SCGB3A1, SLPI, SPDEF, STATH, TCN1, TP63, ZG16B
